Paper: PMC9019032 (part 2 of 2)
Gene lists read by software from the paper's tables and supplementary files (Rummagene). Names were converted to human gene symbols, whatever the organism studied; row order is not kept.

Column: 41467_2022_29588_MOESM4_ESM.xlsx-figure_1-GAMMA
Genes (772): IL1RAP, LAMA5, TJP2, PTPRN2, ABCB1, JMJD1C, MGAT4A, TRMT9B, SVOP, FKBP9, GTF2I, GRIA3, HYCC2, PLEKHB1, LRCH3, PPARA, HMGN3, JMY, TMEM47, KCNT2, IL17RB, MAP2, DALRD3, RAP1GAP, PBX1, PDX1, NQO1, LTBP3, RBP1, ITM2B, NKTR, ASTN2, ZNF302, NFE2L2, HNF4A, SOX4, PLPPR4, DOCK6, CRIP2, RPL34, DEPTOR, PREX2, SMG1, SYT13, PRG4, LRP1, RPS20, PTMA, MDM4, CABP7, STXBP6, MDK, NOSTRIN, RPL13A, SLITRK6, ELMO1, PLXNB2, CYP3A5, LIMS1, SLC16A7, RNF181, ANKRD36, SPTB, APOL2, HIF3A, SYNRG, SPPL2A, NCKAP1, RPS23, NPFFR2, LAPTM4B, SCD5, PIGN, AK4, TBL1X, TUBB2A, HLA-A, PLK2, TSPAN8, CACNA2D1, KCTD20, WDR59, SCIN, SYT16, COMMD6, THSD7A, REEP3, NPDC1, NFATC2, MT-CO2, CLU, RAP1GAP2, DDX17, MT-CYB, B3GALNT1, APMAP, PDE3A, SFT2D2, PTPRF, ZBTB20, LMCD1, UNC80, CTTNBP2, TMSB10, BAZ2B, GNG5, FAM241A, REV3L, SH3KBP1, PTP4A3, FXYD2, SLC4A10, PFKP, NLRP1, S100A6, IER2, CEMIP2, PYGO1, RASSF7, FTO, EGR2, SLC7A14, SHISAL2B, EFNB3, FUT8, SPINK1, MT-ND1, BAG1, PDK3, PHIP, UGDH, AHR, FBXO32, ID3, PKIB, ARNT2, SPTBN1, NNMT, TRIOBP, PBXIP1, PLXNB1, ITM2C, NBEAL2, JUN, CACNA2D3, FADS2, DEPP1, LMO3, UCHL1, ENTPD2, TMEM45B, KANK1, FKBP1A, CPVL, TTLL7, ORAI2, CDH17, PLS3, CLK1, MT-ND4, CD81, RAP1B, PLIN2, AKAP9, SCN3B, LITAF, ADAMTSL3, HADH, SLC44A4, PLXNA3, RPS27A, OR5AS1, DST, MAN1A1, KDM7A, TENM2, ADGRG5, STK24, PDE4DIP, HMGN2, FEV, TDP2, HGD, C6orf58, SMAD5, MT-CO3, RTL6, TUT4, AQP3, GPM6A, MACF1, MYH9, MIDN, NFE2L1, MT2A, RPS12, PRRG3, SELENOW, EMC10, NFIA, DPYSL3, CHGB, APLP1, PAM, ZNF445, MRNIP, EPS8L2, PPY, HNRNPA3, CACNA1H, SYNPO2, APP, SPINK9, GLT8D2, CIROZ, SAMD5, GNAI1, TMEM144, C12orf75, FTL, IL6ST, FXYD6, SLC2A13, OCLN, RGS1, KCNA5, AKT3, MDFIC, FGB, RBBP8, NKX2-2, PLD1, GRAMD1B, SPOCK1, NHSL1, KCNJ15, RPL7, MYO10, PISD, CASR, INPP5F, EGR3, GC, SLC4A4, TP53I13, ADGRA1, NUDT2, IFIT1, AMOTL1, CEP126, EFNA5, PTP4A1, RNASE4, CACNA1C, PEG10, MT-ATP8, MUC13, MR1, ITGB1, DTNA, KCNH6, H1-10, PCSK1N, GOLGA4, DSTN, ARSL, BUB3, PATJ, GSTM2, TAGLN3, RSF1, CPB1, SSX2IP, GCNT3, SP100, TMEM245, GOLGB1, HSD17B11, SCN9A, CARTPT, APLP2, PCLO, IRF2BP2, CDCP1, NEDD4, S100A10, MLLT3, PIPOX, KCNG1, ABHD2, LUC7L3, BLCAP, AKAP13, SORBS2, QDPR, FXYD5, H1-4, QPCT, MT-ND3, GBP3, ARFGEF3, FCAR, APOH, POLE2, FURIN, GLCCI1, MIS18BP1, KCNJ3, PNISR, CCDC9B, HDAC9, EMP2, NHERF1, SPC25, ADCYAP1, CHST9, IDH1, CAPZB, KCNMB2, TMEM130, F10, SPPL2B, USP53, CREBRF, PCDH17, PROCR, FFAR1, PYCR1, FXYD6-FXYD2, FGFR1, USH1C, BMP5, KMT2A, RGS2, CXXC4, FABP5, CTDSP2, NBL1, OPHN1, SOD2, GNG12, LSR, SPATS2L, GFOD2, TUBB2B, NEURL1, ATP2A3, OGA, MMRN1, MAPK8IP2, PLCXD3, LRP12, CALB1, STMN1, SPG7, TPT1, TNRC6A, ATP9B, BMF, STMN2, GAD2, GPX2, TM4SF4, SZT2, DENND2B, TM4SF1, KIAA1328, PEAK1, RASEF, ISL1, WDPCP, MARCKSL1, RAB33B, CHD9, SPA17, RASD1, MAF, VMP1, CHN2, ANXA4, DMD, SLC6A4, BTG3, CPE, PCDH10, FTH1, RPS6KA3, KCNJ8, DIRAS3, BHLHE40, PBX3, TMEM160, REL, GLRX, FRK, GNG4, INPP4B, AGPAT2, MYO1B, SORL1, MS4A8, ELF3, KIAA0319, CHRM3, NCOA1, IGFBP7, BHLHE41, FGF23, GSE1, BCAS4, CAMK2N1, CDKN1A, B2M, H2BC21, FSIP2, ARID1A, COTL1, PNMT, SERPINE2, ELAVL4, GAS2, DDR1, DAAM1, FGF13, PTPRK, NR4A1, ROBO1, NTRK2, A1CF, GREM1, TYSND1, LIPH, SPTSSB, TMEM86B, ABCC8, RIMS2, BLOC1S6, LDLRAD4, TBC1D24, SSTR1, NPIPB5, INSR, ARHGEF3, ALDH2, WNK2, SCG2, RPL23, GABARAP, ATXN7L3B, PARM1, PRRC2B, CSGALNACT1, RNF213, TMEM59L, FXYD3, APBA1, CYSLTR1, SH3PXD2A, GSN, CD59, RHOBTB3, PITPNC1, OXA1L, ODF2L, SRRM2, BMERB1, SQSTM1, PLIN3, RNF2, CAPNS1, RNF157, PSG2, RPAP2, NOPCHAP1, GIPR, EPB41L2, ETV1, AMFR, TMEM164, BBX, GPC6, NPTN, MUC3A, NPC2, BICC1, PDLIM4, KCTD12, DSG2, MLXIP, SYNE2, ANK3, CARD11, DAPK1, FBXO9, LRP5, CD99, GNG10, ARHGAP5, LONRF2, CUX1, KANSL1, XPR1, LMTK2, SEMA3E, PURA, SLC6A17, CST3, SAMD11, SUCNR1, ZFP36, ZFAND5, ZBED11, EGR4, SLC43A2, SMOC1, SMARCA2, SH3BGRL2, RPL14, SLC7A2, EEF1A1, CDC42BPA, ARHGEF28, DYNC1I1, PDK4, PDXDC1, GRINA, TMEM176A, PGR, DDC, TMED8, RPL6, TTC3, IDS, CMTM8, TFPI, SERPINA1, TMOD1, RABGAP1L, RPL24, UGT2B4, RUSC1, NPNT, MIPOL1, SREK1, PAX6, MACROH2A1, PXK, BEST1, RPL23A, ELP4, LIMCH1, PCDH9, MVP, BPHL, LDLRAP1, CCPG1, FGD4, NAV1, LTBR, SCN2A, ATXN3, EGR1, RAPGEF4, ACLY, SRSF11, ADAMTSL2, RAD21, KLF6, LMO7, RPLP1, SPIDR, TSPYL4, PNN, FOXP2, CACNA1A, PCM1, ADGRV1, MEIS2, MEIS1, TMEM45A, HNRNPA2B1, TMEM176B, POLR2J3, ORC6, ARSJ, ACSL1, ARID4B, KCNH2, NFIB, EHBP1, CFLAR, FNDC3B, CDH10, TUSC3, LRCH2, SEC24D, RIN2, PRSS23, SDK1, ELL2, ID2, EP300, CALY, FAM13C, FAM117A, FBLIM1, MBOAT4, ALDH1A1, DOCK7, SEZ6L2, SELENBP1, PTPRG, STAT4, IRGQ, SCGB2A1, AKAP12, TMED6, YPEL2, CORO2A, MAP1B, SERPINB9, FOSB, IKZF2, TSPAN13, SCG5, UBR4, RND3, COXFA4L3, MYRF, ATP9A, CD44, TIMP2, IAPP, AGO3, PRRC2C, C5orf63, TOX, CACNA1D, KLHL42, TPH1, SLC35E3, DSC2, HEPACAM, TTR, KLF9, SELENOM, PTGFR, ALPK3, BPTF, NR4A2, CSRP1, TRIM2, YIPF4, PPP3CA, DPYD, ID4, FZD3, SEC11C, SLC40A1, ATRX, SMAD9, RXYLT1, KPNA5, ABCA2, MLIP, VWA5B2, MT-ATP6, PRKACB, PCSK2, IL20RA, NCALD, ACTG1, CNTNAP5, ATP8A1, SCG3, MIA2, FKBP1B, RANBP2, VIL1, MT-ND2, C11orf96, HSPB1, NPIPB12, MAGI1, PCMTD1, RGS4, RCAN3, MIB2, WLS, MT-ND5, KIAA0408, RALYL, ARX, SFPQ, KIAA0040, MTURN, MID1, APOBEC2, TXNIP, NPIPA1, SESTD1, MT-ND6, SMIM24, ABCC9, BTG2, NCOA7, SNAP25, FOS, PCSK7, KMT2C, G6PC2, NR0B1, S100A11, MLPH, DUSP1, TNFAIP8, MORC4, TNFRSF11B, VGF, FBXO25, HSP90AA1, ARID1B, PCSK1, TSTD2, PPM1B, GNAS, EZR, HNRNPH1, TBCC, SMYD5, CTDSPL, TTN, SERTM1, ECHDC2, CD9, TENT5A, MAN1C1, SLC18A2, NIPBL, TSPAN3, ADGRG1, SORD, TBC1D8B, HNRNPA1, SYNE1, USP8, RTN1, CCDC198, SPRYD3, CFAP54, AEN, ADGRL2, RBFOX3, CBFB, CADPS, SH3RF1, FNIP2, TRIM56, ID1, EHF, SLC8A1, ABHD15, WNK1, SUPT5H, PRSS2, BMPR1B, TAOK1, ZNF503, SNX10, RHOB, RNASEH2C, PON3

Column: 41467_2022_29588_MOESM4_ESM.xlsx-figure_1-DELTA
Genes (628): USH1C, SYT13, NCAM1, ITPR3, FHOD3, REV3L, COQ10A, SH3BGRL3, RASSF6, OGDHL, ST8SIA4, RPL36AL, GPX3, DUSP26, PKIB, TSR3, FBXO38, TAGLN2, TMBIM4, ARHGEF3, ECEL1, KIAA1328, KRT10, MCC, DDIT4, MT-CO1, GRAMD1C, ARHGAP18, ATF4, ATP6V1A, ALDH5A1, TASP1, PDLIM4, CD9, IDS, MT-ND1, FNDC3B, PON3, ATP6V1D, CEP57, RPL14, VMP1, PHB1, ELAVL4, NNMT, RGS2, ACSL1, DHCR24, NSG1, COXFA4L3, MEST, EGR4, BAIAP2, MDFIC, NDUFB4, PHACTR2, PPP1R1A, CA8, KCNK16, FAM171B, APOBEC2, RPL27A, SLC6A17, FAM177B, RPL23, PCP4, MT-CO2, IER3, MAP9, TMEM45A, ANO5, FAR1, SARAF, NR4A1, EFHC2, TMED8, TNFAIP2, SYT1, NLRP1, HDAC9, RBP1, HEPACAM2, BHLHE41, NUDT9, GPC6, FLRT1, HPGD, THSD7A, EFR3B, CABP7, MT-ATP6, DHRS2, ABCC5, PTP4A2, ALDH2, RPS14, ABCC9, CANX, FNDC3A, MORC4, MS4A8, EEIG1, MAP1B, PTPRN, EEF1A1, MTUS1, ZNF292, PELI1, NRP1, FXYD6, KCNT2, SIPA1L2, CBFB, MPZL3, KCTD8, CDO1, TBCC, RORB, SYT16, NECTIN3, VPS36, ABCC8, LEPROT, UQCC2, ALCAM, STXBP5L, TRMT9B, TBC1D24, RPS20, MBNL2, PROCR, PTPRM, UCP2, ENTPD3, NDRG4, EGR1, SLC4A4, NUAK1, PRG4, CNGA3, MARCHF3, TXNRD1, HNRNPA3, PDE11A, SLC5A8, PCSK2, ASS1, FOS, MYO10, ETV1, CRELD2, MGAT4A, HERPUD1, OCIAD2, TMEM176A, ARHGEF6, SOX9, CACNA1A, CASR, SERINC1, MTHFD2, CEP70, GSTP1, ATCAY, LMO3, ATP2A3, CARD11, CACNA2D1, SLC17A6, DMD, RPL39, BAALC, NR3C1, EEF1B2, MEIS2, RGS17, PCK1, TMOD2, EIF3E, PARVB, ENO1, SPATS2L, RAB31, KCNJ8, PRSS23, CD63, SRPRA, HAP1, HNRNPA2B1, RPS28, EFCAB13, TJP2, TMEM37, FABP5, MLPH, TRAM1, ERRFI1, C16orf54, QDPR, PFN2, C1QL1, PTPRK, SYT4, NPTX2, LONRF2, TSTD2, HMGN2, SOX4, PBXIP1, GRIN2A, ZFHX3, LEPR, RPL32, CD81, KCNIP1, SELENOF, AKAP12, HMGCLL1, HPN, HSPD1, RAB3D, LRCH2, PRDX3, TCF7L2, SKP2, UBE2QL1, B2M, BTG3, ARRDC3, PLEKHB1, DYNLL1, SSR2, CPD, TNFRSF12A, MLEC, DMRTA1, ARF5, JUN, HECA, FLNB, COPG2, RPL5, SLC8A1, SDC2, SLC38A1, APOL6, NPIPB4, RPL4, BUB3, HSP90B1, DNAJB1, RPS27, EIF4A2, FANCF, LCORL, RPL24, CFAP36, DDIT3, PLXNA2, ST3GAL1, MT-CYB, MUC13, BAIAP3, NIPAL3, KIAA1217, ESR2, RPS27A, RPS23, NEDD4, PCF11, ZFAND6, SETBP1, PCDHA4, AHR, IGSF1, ABHD16A, OTULINL, LY6H, MAL2, H2AJ, TBC1D1, TM4SF4, F5, CDK14, GPX4, DUSP10, SLC25A5, MT-ND4, PRKCD, RPS4X, ADGRL2, CHGA, S100A10, SPCS3, HHEX, LAMA1, MT-CO3, TSHZ2, ST6GALNAC5, GCNT3, CD72, SPAG16, KRT18, GJD2, MRNIP, SEC11C, SVIP, GABRB3, MAP2, SLCO3A1, RPS12, RPL26, MTURN, HADH, FGF23, DGKB, PMEPA1, TMEM130, FAT1, DHX8, PSIP1, RPS6KA5, NTNG1, RPL18A, ST6GAL1, TCF4, BLOC1S6, IER2, MMS22L, TMX4, FRZB, AMPH, SYNE2, SLC7A5, SFT2D2, RGL1, HNRNPA1, CD24, DLG2, SLC9A9, MEIS1, PDX1, ZFP36, SEMA3E, FKBP2, SVIL, TMEM144, IAPP, ODC1, GHSR, APLP2, MIDEAS, TPR, TCEAL8, APOL2, SPTSSB, GABRA1, TMSB4X, CSDE1, PREPL, VOPP1, HID1, ATP1B1, VAT1L, CENPO, BCHE, TMOD1, CDHR3, ID2, PNMA8C, ERICH3, SCAF4, CDC50A, CDK2AP2, RXRG, SERPINA1, LRRC8B, ABI3BP, MANF, RPL10, SLC2A13, BEX4, FKBP5, TCEAL6, NBEAL1, DNAJC3, FAM3B, NOL4, NCAPH2, ICA1L, AMIGO2, RALYL, RPS15A, TMEM176B, EHF, ARFGEF3, INS, TMEM150C, YPEL2, PHACTR1, PEG10, TRPM3, SIM1, NR5A2, NIPAL2, ERV3-1, FGFR1, TENM3, PAPPA2, AHCYL1, RPL15, MSN, KLF10, BEX1, JMJD1C, MAT2A, ERBB4, H3-3B, HTATSF1, GHITM, SLC38A2, ISL1, FXYD2, PLS3, SCD5, HSPA5, VLDLR, C22orf42, GAD2, DAD1, RPL19, ADCY2, KRT40, RHOC, LRP5, CLU, RHOQ, DPY19L3, UCHL1, NPHP4, DUSP6, RTN4, NUPR1, SQSTM1, BHLHE40, TUBB2A, SSTR1, LRATD2, INPP5F, KCNE4, EDN3, MAST4, ABLIM1, SORL1, TIMP2, BFAR, DEMA1, AQP3, GPX2, RPL34, EXD2, C14orf132, GCH1, LIMS1, TPD52, UNC5D, BRI3, EIF1, OSTC, POR, LDLRAD4, RPL38, CPB1, PRXL2A, RPL12, ASNS, ZBTB20, LDHA, SHISAL2B, CXADR, WBP2, CDCP1, RPS6, ANK3, TFPI, RPL7, ASXL3, PIPOX, XBP1, HLA-B, PCSK1, IFIT1, GLT8D2, ABHD2, WASF3, MSL3, APBB1, PRKACB, FAM3C, SMOC1, CALY, TOM1L2, TGFBR3, GATA6, PLAC8, SLC7A8, TPPP3, ANXA5, DNAJB9, STMN1, CBLN4, RPL13A, RADX, BMP5, VIM, RABGAP1L, SOD2, BTG2, NCOA7, FMN2, MT2A, SST, HSPA1A, MTPN, PSG5, P2RY1, HSPH1, PKDCC, KCNH2, CHGB, TMED6, MT-ND2, NPIPB5, SAMD5, RPS3A, SCGN, PCSK6, SELENOW, NPHP1, DIRAS3, KCTD12, CALB1, TMEM200A, PROX1, NUDT4, MAFB, KCNJ2, MDK, AMOTL1, DHRS7, GNG12, SSR1, PEPD, TENM2, LRFN5, OPRD1, SLC30A8, SNX18, EPAS1, LRRC42, CADM1, DCX, PDIA6, GAS2, TNFRSF21, MAOB, SLITRK6, FGF14, CNIH2, KIAA0319L, PAK3, ATP6V1E1, RANBP2, NEXMIF, EMC10, CDC5L, EID1, RPL3, RBP4, SLC3A2, RPS13, BAMBI, GPM6A, MRAP2, PDK4, ACVR1B, PON2, PAIP2B, PTMA, SVOP, TRIM2, CNN3, SCN9A, HSPB1, FOSB, DDR2, EYS, IRF1, UNC5B, CHCHD2, RGS9, GPAT4, FFAR4, B4GALT2, EYA4, ATRX, WLS, ASAH2B, PCDH9, CALD1, LMO2, CADPS, S100A6, DPYSL3, ANK1, GABRG2, SCN1B, FICD, SNAP25, PCLO, EXOC6, RHOBTB3, TUBB, SPATA17, SPTBN1, SEMA4D, VWA5A, TSPYL1
